Paper: PMC8026197
Gene lists read by software from the paper's tables and supplementary files (Rummagene). Names were converted to human gene symbols, whatever the organism studied; row order is not kept.

Column: jciinsight-6-140443-s156.xlsx-lung_denovo_marker_genes-gene
Caption: Supplemental Table 15
Genes (2393): A2M, A4GALT, ABCA3, ABCA6, ABCA7, ABHD12, ABI2, ABI3BP, ABTB1, ACAA1, ACAT2, ACKR1, ACOT7, ACP1, ACTA2, ACTB, ACTG1, ACTG2, ACTN1, ACTN4, ACVRL1, ACYP1, ADAM15, ADAM28, ADAMTS1, ADD3, ADGRG6, ADGRL4, ADH1B, ADH1C, ADH5, ADI1, ADIRF, ADM, ADPRS, ADRB2, ADRM1, AEBP1, AFAP1L1, AFDN, AGER, AGR2, AGR3, AGRN, AHNAK, AHSA1, AK1, AK3, AK6, AKAP12, AKAP13, AKAP9, AKNA, AKR1A1, AKR1B1, AKR1C1, AKR1C3, AKT1, ALCAM, ALDH1A1, ALDH1A3, ALDH3A1, ALDH3B1, ALOX15, ALOX15B, ALPL, AMIGO2, AMN1, ANAPC11, ANGPT1, ANGPT2, ANKH, ANKMY1, ANKRD28, ANKRD29, ANKRD36C, ANKRD66, ANKUB1, ANLN, ANOS1, ANP32B, ANTKMT, ANXA1, ANXA11, ANXA2, ANXA3, ANXA4, ANXA5, ANXA6, ANXA7, AOC3, AOPEP, AP1M2, AP1S2, AP2M1, AP2S1, AP3S1, APEH, APLP1, APLP2, APOC1, APOD, APOE, APOLD1, APP, APPL1, AQP1, AQP3, AQP4, AQP5, ARC, AREG, ARF4, ARGLU1, ARHGAP18, ARHGAP29, ARHGDIB, ARHGEF26, ARID5A, ARID5B, ARL2, ARL3, ARL4A, ARL6IP1, ARL6IP4, ARL6IP6, ARLN, ARMC3, ARPC1B, ARPC2, ARPC4, ARPC5, ARPP19, ASAH1, ASAP1, ASCL1, ASF1B, ATAD2, ATF3, ATF4, ATF6B, ATF7IP2, ATOX1, ATP11A, ATP1A1, ATP1B3, ATP2A2, ATP5F1A, ATP5F1B, ATP5F1D, ATP5F1E, ATP5IF1, ATP5MC1, ATP5MC2, ATP5MC3, ATP5ME, ATP5MF, ATP5MJ, ATP5MK, ATP5PD, ATP5PO, ATP6AP2, ATP6V0A1, ATP6V0B, ATP6V0E1, ATP6V0E2, ATXN7L3B, AURKAIP1, AURKB, AVPI1, AZGP1, AZI2, AZIN1, B2M, B9D1, B9D2, BACE2, BAMBI, BANF1, BASP1, BAX, BBOF1, BCAM, BCAP29, BCAP31, BCL2L12, BCL7C, BEX1, BEX3, BEX4, BGN, BHLHE40, BID, BIK, BIRC5, BLOC1S1, BLVRB, BMPR1B, BMPR2, BOLA3, BORCS7, BPIFA1, BPIFB1, BRD2, BRI3, BRK1, BSG, BSPRY, BST2, BTF3, BTG1, BTG2, BTG3, BTN3A2, BUB3, BUD31, BZW1, C10orf95, C11orf16, C11orf58, C11orf96, C11orf97, C12orf57, C12orf75, C16orf89, C19orf33, C1R, C1S, C1orf198, C1orf21, C1orf35, C2, C20orf96, C21orf58, C22orf15, C3, C4BPA, C5orf15, C5orf24, C6orf118, C7, C7orf57, C9orf72, CA2, CABCOCO1, CACNA1A, CACNA2D1, CACNA2D2, CACYBP, CADM1, CALCOCO2, CALCRL, CALD1, CALHM2, CALM1, CALM2, CALM3, CAMK1, CAMK2N1, CAMTA1, CANX, CAPNS1, CAPS, CAPSL, CAPZA2, CAPZB, CARD16, CARHSP1, CARS1, CAST, CAT, CATIP, CATSPERD, CAV1, CAV2, CAVIN1, CAVIN2, CAVIN3, CBR1, CBX3, CBX5, CBY1, CC2D2A, CCAR2, CCBE1, CCDC102B, CCDC107, CCDC124, CCDC146, CCDC17, CCDC170, CCDC180, CCDC187, CCDC30, CCDC33, CCDC34, CCDC40, CCDC47, CCDC50, CCDC74A, CCDC74B, CCDC78, CCDC80, CCDC85B, CCDC88C, CCDC90B, CCL14, CCL2, CCL21, CCN1, CCN2, CCN5, CCND1, CCNI, CCNL1, CCP110, CCSER2, CCT7, CCT8, CD151, CD164, CD164L2, CD200, CD24, CD44, CD46, CD47, CD55, CD59, CD63, CD74, CD82, CD83, CD9, CD93, CD99, CDC20, CDC37, CDC42, CDCA3, CDH11, CDH13, CDH5, CDHR3, CDHR4, CDK1, CDK14, CDK4, CDKN1A, CDKN1C, CDKN2D, CDKN3, CDS1, CEACAM6, CEBPB, CEBPD, CENPF, CENPH, CENPK, CENPM, CENPU, CENPW, CENPX, CEP126, CEP15, CEP55, CES1, CES4A, CETN2, CFAP100, CFAP107, CFAP119, CFAP126, CFAP144, CFAP157, CFAP210, CFAP221, CFAP251, CFAP263, CFAP276, CFAP298, CFAP299, CFAP300, CFAP410, CFAP43, CFAP44, CFAP45, CFAP46, CFAP52, CFAP53, CFAP54, CFAP57, CFAP65, CFAP70, CFAP73, CFAP74, CFAP77, CFAP90, CFAP91, CFAP95, CFD, CFH, CFL1, CFLAR, CGGBP1, CHCHD10, CHCHD2, CHCHD5, CHGA, CHGB, CHMP5, CHP1, CHPF, CHRAC1, CHST12, CHST9, CHURC1, CIB1, CIBAR2, CIMAP1B, CIMAP3, CIMIP1, CIMIP2B, CIRBP, CISD1, CITED2, CKAP2, CKB, CKLF, CKS1B, CKS2, CLDN1, CLDN12, CLDN18, CLDN3, CLDN4, CLDN5, CLDN7, CLEC14A, CLIC1, CLIC3, CLIC4, CLIC5, CLIC6, CLK1, CLMN, CLNS1A, CLSPN, CLTA, CLU, CLXN, CMIP, CMPK1, CMTM3, CMTM6, CMTM7, CNBP, CNIH4, CNMD, CNN1, CNN3, COL13A1, COL14A1, COL18A1, COL1A1, COL1A2, COL3A1, COL4A2, COL6A1, COL6A2, COL6A3, COL8A1, COLEC12, COMMD1, COMMD4, COMMD6, COMTD1, COPB2, COPRS, COPS6, COQ10B, COQ2, COQ4, COTL1, COX14, COX20, COX4I1, COX4I2, COX5A, COX5B, COX6A1, COX6B1, COX6C, COX7A1, COX8A, COXFA4, COXFA4L2, CP, CPB2, CPE, CPM, CRACR2B, CREB5, CRIM1, CRIP1, CRIP2, CRISPLD2, CROCC, CRTAC1, CRYAB, CSF3, CSF3R, CSGALNACT1, CSPP1, CSRP1, CSRP2, CST3, CST6, CSTB, CTHRC1, CTNNAL1, CTNNBL1, CTSC, CTSD, CTSE, CTSF, CTSH, CTSL, CTSS, CTSZ, CTXN1, CWC15, CXCL1, CXCL17, CXCL2, CXCL3, CXCL6, CXCL8, CYB5A, CYB5B, CYB5R3, CYBA, CYBRD1, CYC1, CYCS, CYFIP2, CYGB, CYP2F1, CYP4B1, CYP4X1, CYSTM1, CYTH2, CYYR1, DAD1, DALRD3, DAPK2, DAPK3, DBI, DCDC2B, DCK, DCN, DCTN2, DCTN3, DCTPP1, DCXR, DDAH2, DDC, DDIT3, DDIT4, DDT, DDX10, DDX17, DDX24, DDX39A, DDX3X, DDX5, DEGS1, DEGS2, DEK, DENND3, DENND6B, DEPP1, DERL3, DES, DEUP1, DGCR6L, DGKH, DGUOK, DHCR24, DHRS3, DHX36, DIAPH3, DIPK2B, DIRAS3, DKK3, DLC1, DLEC1, DLK2, DMKN, DNAAF1, DNAAF11, DNAAF3, DNAAF4, DNAH10, DNAH11, DNAH12, DNAH2, DNAH5, DNAH6, DNAH7, DNAH9, DNAI1, DNAI2, DNAI4, DNAJA1, DNAJA4, DNAJB1, DNAJB13, DNAJB4, DNAJC1, DNAJC10, DNAJC12, DNAJC7, DNAJC8, DNAJC9, DNAL1, DNALI1, DNASE1L3, DNMT1, DNPH1, DOC2A, DOCK1, DOCK9, DPCD, DPM2, DPP7, DPT, DPY30, DPYSL2, DPYSL3, DRAM1, DRAP1, DRC1, DRC10, DRC12, DRC3, DRC8, DRC9, DRG1, DSEL, DST, DSTN, DTHD1, DTYMK, DUSP1, DUSP10, DUSP2, DUSP23, DUT, DYDC2, DYNC2H1, DYNC2I1, DYNC2I2, DYNLL1, DYNLRB1, DYNLRB2, DYNLT1, DYNLT2B, DYNLT4, DYNLT5, DZIP1L, DZIP3, E2F1, ECHS1, ECI1, ECRG4, ECSCR, EDF1, EDN1, EDNRB, EEF1A1, EEF1B2, EEF1D, EEF2, EFCAB10, EFEMP1, EFHC1, EFHD1, EFNA1, EGFL6, EGFL7, EGR1, EHD2, EI24, EID1, EIF1, EIF1AX, EIF2S1, EIF3A, EIF3E, EIF3F, EIF3G, EIF3K, EIF4A1, EIF4A2, EIF4B, EIF4EBP1, ELF1, ELF3, ELN, ELOB, ELP5, EMC4, EMCN, EMD, EMILIN1, EMP1, EMP2, EMP3, ENAH, ENDOG, ENG, ENKUR, ENO1, ENPP2, ENSA, ENTPD1, ENY2, EPAS1, EPB41L2, EPCAM, EPHX1, EPS8L2, ERG, ERG28, ERGIC3, ERH, ERICH1, ERICH3, ERLN, ERP29, ERRFI1, ESAM, ESD, ETFB, ETS2, ETV5, EVA1C, EXOSC8, EXTL2, EZH2, EZR, F10, F3, FABP4, FABP5, FABP6, FAM107A, FAM133B, FAM13C, FAM167B, FAM174A, FAM174B, FAM177A1, FAM216B, FAM227A, FAM229B, FAM32A, FAM3B, FAM3D, FAM43A, FAM81B, FANK1, FASN, FAU, FBLN1, FBLN5, FBP1, FBXO32, FBXW7, FCGBP, FCGRT, FCN3, FDPS, FDXR, FEN1, FERMT2, FEZ1, FGF14, FGF7, FGFR1, FGFR4, FGGY, FGL2, FHAD1, FHL1, FHL2, FIBCD1, FIBIN, FIBP, FILIP1, FILIP1L, FIS1, FKBP1A, FKBP2, FKBP3, FKBP5, FKBP9, FLNA, FLOT1, FLT4, FMO2, FMOD, FN1, FNIP2, FOLR1, FOS, FOSB, FOSL2, FOXJ1, FOXS1, FRMD4B, FRZB, FSCN1, FSTL1, FSTL3, FTH1, FTL, FTO, FUNDC2, FUS, FUZ, FXYD1, FXYD2, FXYD3, FXYD5, FXYD6, FZD6, G0S2, GAA, GABARAPL2, GABRB3, GADD45A, GADD45B, GADD45G, GADD45GIP1, GALT, GAPDH, GAS6, GBP1, GBP4, GCC2, GCHFR, GCNT1, GDF15, GDI1, GDI2, GET1, GFRA3, GGCT, GGH, GGT5, GGTLC1, GIMAP4, GIMAP7, GINS2, GJA1, GJA4, GKAP1, GKN2, GLO1, GLRX5, GLS, GLUL, GMFB, GMFG, GMNN, GNAI2, GNAS, GNB1, GNG11, GNG12, GON7, GP2, GPAA1, GPATCH8, GPC3, GPM6A, GPM6B, GPR146, GPR162, GPRC5A, GPX3, GPX4, GRAMD2B, GRK5, GRN, GRP, GSN, GSPT1, GSTA1, GSTA4, GSTK1, GSTO1, GSTP1, GTF2I, GTSE1, GUCY1A1, GUK1, GUSB, GYPC, H1-2, H2AC25, H2AJ, H2AX, H2AZ1, H2AZ2, H3-3A, H3-3B, H4C3, HADH, HAGH, HAGHL, HAX1, HBEGF, HCFC1R1, HDAC2, HDGF, HDGFL3, HDLBP, HEBP1, HEBP2, HELLS, HERC2, HERPUD1, HERPUD2, HES1, HES4, HEXA, HEXB, HHIP, HIGD2A, HINT1, HINT2, HIPK1, HLA-A, HLA-B, HLA-C, HLA-DMA, HLA-DPA1, HLA-DPB1, HLA-DQB1, HLA-DRA, HLA-DRB1, HLA-DRB5, HLA-E, HLA-F, HMGA1, HMGB1, HMGB2, HMGB3, HMGCL, HMGN1, HMGN2, HMGN3, HMMR, HMOX2, HNMT, HNRNPA0, HNRNPA1, HNRNPA2B1, HNRNPA3, HNRNPAB, HNRNPD, HNRNPF, HNRNPK, HNRNPR, HOATZ, HOOK1, HOPX, HOXB2, HP1BP3, HPCAL1, HPRT1, HRAS, HRCT1, HS3ST1, HSBP1, HSD11B1, HSD17B11, HSD17B12, HSD17B6, HSP90AA1, HSP90AB1, HSP90B1, HSPA1A, HSPA1B, HSPA8, HSPB1, HSPB8, HSPBP1, HSPD1, HSPE1, HSPG2, HSPH1, HYAL2, HYCC1, HYDIN, ICA1, ICAM1, ICAM2, ID1, ID2, ID3, ID4, IDH2, IDH3B, IDH3G, IDI1, IDS, IER2, IER3, IFI16, IFI27, IFI35, IFI44L, IFI6, IFITM1, IFITM2, IFITM3, IFNGR1, IFT172, IFT22, IFT25, IFT27, IFT38, IFT43, IFT54, IFT57, IFT81, IFT88, IFTAP, IGFBP2, IGFBP3, IGFBP4, IGFBP5, IGFBP6, IGFBP7, IK, IL1R1, IL32, IL33, IL6ST, ILF2, ILF3, ILK, IMMP1L, IMMT, IMPA2, IMPDH2, INHBA, INMT, INO80E, INPP1, INPP4B, INSR, INTS6, IPO11, IQCK, IRF1, ISCU, ISG15, ISLR, ISYNA1, ITGA1, ITGA3, ITGA5, ITGB1, ITGB1BP1, ITGB3BP, ITGBL1, ITIH5, ITM2A, ITM2B, ITM2C, IVNS1ABP, JAM2, JMJD1C, JOSD2, JPT1, JPT2, JUN, JUNB, JUND, KANK2, KANK3, KCNJ15, KCNMB1, KCNRG, KCTD12, KDSR, KIF19, KIF21A, KIF22, KIF5B, KIF9, KLF10, KLF2, KLF4, KLF5, KLF6, KLF9, KLHDC9, KLK10, KLK11, KPNA2, KPNB1, KRT15, KRT17, KRT18, KRT19, KRT5, KRT7, KTN1, LAMA3, LAMA4, LAMB2, LAMB3, LAMP1, LAMP3, LAMTOR2, LAMTOR4, LAPTM4A, LAPTM5, LAYN, LBH, LCN2, LDB2, LDHA, LDHB, LDLR, LDLRAD1, LEMD1, LENG8, LEPR, LEPROT, LGALS1, LGALS3, LGALS3BP, LGALS9, LHFPL6, LIAT1, LIFR, LIG1, LIMA1, LIMCH1, LIMS1, LIMS2, LITAF, LKAAEAR1, LMAN2, LMCD1, LMNA, LMO2, LMO4, LMO7, LMOD1, LPAR6, LPCAT1, LPIN1, LPP, LRATD1, LRP1, LRRC1, LRRC10B, LRRC23, LRRC32, LRRC36, LRRC46, LRRC71, LRRIQ1, LRRK2, LRTOMT, LSM2, LSM3, LSM4, LSM5, LSM6, LSM7, LTBP1, LTBP2, LTBP3, LTBP4, LTC4S, LTF, LUC7L3, LUM, LUZP1, LY6E, LY6H, LY96, LYPLA2, LYRM1, LYVE1, MACF1, MACROH2A1, MAD2L1, MAD2L2, MAF, MAF1, MAFB, MAFF, MAGED1, MAGED2, MAGEF1, MAGEH1, MAGOHB, MALL, MAMDC2, MAP1B, MAP1LC3A, MAP4, MAP7D3, MAPK10, MAPK15, MAPK3, MAPK8, MAPK8IP1, MAPRE3, MARCKS, MARCKSL1, MATCAP2, MAZ, MB, MBIP, MCAM, MCL1, MCM7, MCMBP, MDFIC, MDK, MEAF6, MED10, MEIS2, METRN, METTL27, MFAP4, MFGE8, MFSD2A, MGAT4C, MGMT, MGP, MGST1, MGST2, MGST3, MICOS10, MICOS13, MID1IP1, MIDN, MIF, MIS18A, MLF1, MLF2, MLPH, MME, MMP2, MMP23B, MMP24OS, MMP7, MMRN1, MMRN2, MNS1, MOK, MORF4L1, MORF4L2, MORN2, MORN3, MORN5, MPC2, MPHOSPH8, MPST, MPV17L, MPZL2, MRC1, MRC2, MRPL14, MRPL16, MRPL17, MRPL18, MRPL27, MRPL40, MRPL51, MRPS16, MRPS18C, MRPS21, MRPS26, MRPS31, MRPS35, MRTFB, MS4A8, MSI2, MSLN, MSMB, MSMO1, MSMP, MSRB3, MT-ATP6, MT-CO1, MT-CO2, MT-CO3, MT-CYB, MT-ND1, MT-ND2, MT-ND3, MT-ND4, MT-ND4L, MT-ND5, MT1E, MT1M, MT1X, MT2A, MTHFD2, MTUS1, MUC1, MUC4, MUC5B, MUCL1, MX1, MXD3, MXRA8, MYADM, MYC, MYCBP, MYCT1, MYH10, MYH11, MYH9, MYL12A, MYL12B, MYL6, MYL6B, MYL9, MYLIP, MYLK, MYO1C, MZT1, MZT2A, MZT2B, N4BP2L2, NAA10, NAA38, NACA, NAMPT, NANS, NAP1L1, NAP1L4, NAPB, NAPSA, NASP, NAXE, NBL1, NCALD, NCKAP5, NCKAP5L, NDFIP1, NDRG1, NDRG2, NDUFA1, NDUFA11, NDUFAB1, NDUFAF3, NDUFB1, NDUFB10, NDUFB11, NDUFB4, NDUFB7, NDUFB8, NDUFC1, NDUFC2, NDUFS2, NDUFS4, NDUFS5, NDUFV2, NECAP2, NEDD4L, NEDD8, NEDD9, NEK10, NEK11, NEK5, NELFE, NENF, NEXN, NFAT5, NFE2L2, NFIA, NFIB, NFKBIA, NGDN, NHERF2, NHP2, NIBAN1, NICOL1, NIPAL2, NIT2, NKTR, NKX2-1, NMD3, NME3, NME4, NME5, NNMT, NOP10, NOP53, NOP56, NOSIP, NOTCH3, NOTCH4, NPC2, NPDC1, NPHP1, NPM1, NQO1, NR2F1, NR2F2, NRGN, NRN1, NRP1, NRP2, NTAN1, NTM, NTN1, NTN4, NTRK3, NTS, NUCB2, NUCKS1, NUDC, NUDT1, NUDT4, NUDT8, NUPR1, NUSAP1, OAF, OAT, OAZ1, OBSL1, OCEL1, ODAD1, ODAD4, ODC1, ODF2L, OFD1, OLFML3, OMG, OPTN, OS9, OSBPL8, OSCP1, OST4, OTUD5, OTULINL, P3H2, P4HA2, P4HB, P4HTM, PA2G4, PABPC1, PABPN1, PACRG, PAFAH1B3, PAIP2, PAK2, PALLD, PALM, PALMD, PAPOLA, PAPSS1, PARD6A, PARM1, PARP1, PARVB, PAXX, PBX1, PCBD1, PCDH17, PCLAF, PCLO, PCM1, PCMTD1, PCNA, PCNP, PCOLCE, PCSK1N, PCSK7, PCYOX1, PDAP1, PDCD4, PDCD5, PDE4DIP, PDE5A, PDGFRB, PDIA6, PDK4, PDLIM1, PDLIM2, PDLIM3, PDLIM4, PDLIM5, PDLIM7, PDXK, PEBP1, PEBP4, PECAM1, PEPD, PERP, PET117, PFDN5, PFN1, PFN2, PGAM1, PGC, PGLS, PGM2L1, PHACTR2, PHACTR3, PHB1, PHF19, PHGDH, PHGR1, PHIP, PHLDA1, PI3, PIAS4, PID1, PIERCE1, PIGF, PIGR, PIK3R1, PIN4, PITX1, PKIB, PKIG, PKM, PKN2, PLA2G1B, PLAAT3, PLAAT4, PLAC8, PLAC9, PLAT, PLD3, PLEKHA4, PLEKHH2, PLEKHJ1, PLEKHS1, PLK2, PLLP, PLN, PLP2, PLPP1, PLPP2, PLPP3, PLS3, PLSCR1, PLSCR4, PLTP, PLVAP, PLXNB1, PLXNB2, PMAIP1, PMM1, PMP22, PMPCB, PNISR, PNRC1, PNRC2, PODXL, POLD2, POLR2G, POLR2H, POLR2I, POLR2J, POLR2L, POMP, PON3, POP5, POP7, PPA1, PPDPF, PPFIBP1, PPHLN1, PPIA, PPIL6, PPM1F, PPM1K, PPM1N, PPOX, PPP1CB, PPP1CC, PPP1R12A, PPP1R12B, PPP1R14A, PPP1R14B, PPP1R15A, PPP1R16A, PPP1R2, PPP1R42, PPP2R1A, PQBP1, PRC1, PRCP, PRDX1, PRDX2, PRDX3, PRDX4, PRDX5, PRELID1, PRELP, PRKAA2, PRKAR1A, PRKCSH, PRKCZ, PRKG1, PRKRIP1, PRMT1, PRMT2, PRNP, PROCR, PROM1, PROX1, PRPF38A, PRPF38B, PRPSAP1, PRR29, PRR7, PRRG4, PRSS23, PRSS8, PRXL2A, PSAP, PSCA, PSENEN, PSMA2, PSMA5, PSMA7, PSMB2, PSMB6, PSMB8, PSMB9, PSMC3, PSMD4, PSME1, PSME2, PSMG1, PTGDS, PTGES3, PTGS2, PTK2, PTMA, PTMS, PTP4A3, PTPN14, PTPN3, PTPRA, PTPRB, PTPRE, PTPRF, PTPRN2, PTTG1, PXDC1, PYCARD, PYURF, QSOX1, QTRT1, RAB11A, RAB11FIP1, RAB13, RAB27A, RAB34, RAB36, RABAC1, RABL2A, RABL2B, RABL6, RAC1, RACK1, RAD21, RALB, RALBP1, RAMP1, RAMP2, RAMP3, RAN, RANBP1, RAP1B, RARRES1, RARRES2, RASGEF1B, RASIP1, RASL12, RASSF9, RBBP4, RBM17, RBM3, RBM4, RBM8A, RBMS1, RBMS3, RBMX, RBP1, RBPJ, RBX1, RCAN1, RCAN2, RCAN3, RCC1, RDH11, RDX, RELN, RERG, REX1BD, REXO2, RFX2, RFX3, RGCC, RGS12, RGS16, RGS2, RGS22, RGS3, RHBDD2, RHBDL1, RHEB, RHOA, RHOB, RHOBTB3, RHOC, RHOG, RHOJ, RHOV, RHPN1, RIBC1, RIC3, RIIAD1, RIPOR2, RNASE1, RNASEH2C, RND1, RND3, RNF14, RNF145, RNF181, ROBO2, ROBO4, ROCK1, ROMO1, ROPN1L, RP1, RPA3, RPGR, RPH3AL, RPL10, RPL10A, RPL11, RPL12, RPL13, RPL13A, RPL14, RPL15, RPL17, RPL18, RPL18A, RPL19, RPL21, RPL22, RPL23, RPL23A, RPL24, RPL26, RPL27, RPL27A, RPL28, RPL29, RPL3, RPL30, RPL31, RPL32, RPL34, RPL35, RPL35A, RPL36, RPL36A, RPL36AL, RPL37, RPL37A, RPL38, RPL39, RPL4, RPL41, RPL5, RPL6, RPL7, RPL7A, RPL8, RPL9, RPLP0, RPLP1, RPLP2, RPN2, RPRM, RPS12, RPS13, RPS14, RPS15, RPS15A, RPS17, RPS18, RPS19, RPS2, RPS20, RPS21, RPS23, RPS24, RPS25, RPS26, RPS27, RPS27A, RPS27L, RPS28, RPS3, RPS3A, RPS4X, RPS4Y1, RPS5, RPS6, RPS7, RPS8, RPS9, RPSA, RRAD, RRAGA, RRAS, RRM1, RRM2, RRP15, RRP7A, RSL24D1, RSPH1, RSPH3, RSPH9, RSU1, RTF1, RTF2, RTKN2, RTL8C, RTN3, RTN4, RTRAF, RUVBL1, RUVBL2, RWDD1, S100A10, S100A11, S100A13, S100A14, S100A16, S100A2, S100A4, S100A6, S100A9, S100P, S1PR1, SAA1, SAA2, SAMHD1, SAP18, SARAF, SAT1, SAXO2, SCAND1, SCARA3, SCARB2, SCCPDH, SCD, SCEL, SCG2, SCG5, SCGB1A1, SCGB2A1, SCGB3A1, SCGB3A2, SCGN, SCN7A, SCN9A, SCNN1B, SCOC, SCP2, SCPEP1, SDC2, SDC4, SDCBP, SDF4, SDR16C5, SEC11A, SEC11C, SEC14L1, SEC61B, SEC61G, SEC62, SELENBP1, SELENOH, SELENOK, SELENOM, SELENOP, SELENOW, SEM1, SEMA3B, SENP7, SERBP1, SERF2, SERGEF, SERPINA1, SERPINB1, SERPINB6, SERPINB9, SERPINF1, SERPING1, SERPINH1, SERTAD1, SESN3, SEZ6L2, SF1, SF3B2, SF3B6, SFN, SFPQ, SFRP1, SFTA2, SFTPA1, SFTPA2, SFTPB, SFTPC, SFTPD, SGCA, SGCE, SGK1, SGMS2, SH3BGRL, SH3BGRL3, SH3BP5, SH3PXD2A, SHC1, SIGMAR1, SIRT2, SIVA1, SKA2, SKAP2, SKP1, SLBP, SLC11A2, SLC22A31, SLC25A5, SLC25A6, SLC2A11, SLC2A3, SLC34A2, SLC35D3, SLC38A1, SLC38A2, SLC39A6, SLC39A8, SLC40A1, SLC44A1, SLC44A4, SLC4A4, SLC6A14, SLCO2A1, SLIRP, SLIT2, SLIT3, SLPI, SMAGP, SMC3, SMC4, SMCO4, SMIM22, SMIM26, SMS, SMTN, SMYD3, SNCA, SNCG, SNRNP25, SNRPB, SNRPD1, SNRPD2, SNRPD3, SNRPE, SNRPG, SNRPN, SNTB2, SNTN, SNX14, SNX3, SNX6, SOCS3, SOD1, SOD2, SOD3, SON, SORBS2, SOX2, SOX4, SOX9, SPA17, SPACA9, SPAG1, SPAG16, SPAG17, SPAG6, SPAG8, SPARC, SPARCL1, SPATA18, SPATA33, SPATA6, SPATS2L, SPC25, SPCS1, SPEF1, SPEF2, SPEG, SPHK1, SPINT1, SPINT2, SPMIP6, SPOCK2, SPON2, SPOP, SPRING1, SPRY1, SPRYD7, SPTBN1, SPTSSA, SRGN, SRI, SRP14, SRP68, SRP9, SRPX, SRRM2, SRSF10, SRSF2, SRSF3, SRSF5, SRSF7, SSB, SSBP4, SSH1, SSNA1, SSPN, SSR4, ST6GALNAC1, STARD3, STAT3, STC1, STEAP1, STEAP4, STIM2, STING1, STK17A, STK32C, STK33, STMN1, STMN3, STMND1, STOM, STOML3, STX4, STX7, STXBP6, SULF2, SUMO2, SUMO3, SUN2, SUPT4H1, SUSD2, SVIL, SVIP, SYCE1L, SYF2, SYNE1, SYNE2, SYPL1, SYT1, SYT8, SYTL1, TACC1, TACC3, TACSTD2, TAF15, TAF7, TAGLN, TAGLN2, TAGLN3, TAX1BP1, TAX1BP3, TBCA, TBL1XR1, TBX1, TBX2, TCEA2, TCEAL2, TCEAL3, TCEAL4, TCEAL8, TCF19, TCF21, TCF25, TCF4, TCF7, TCIM, TCTA, TCTN1, TCTN3, TECR, TEDC1, TEKT1, TEKT2, TERF2IP, TEX9, TFF3, TFPI, TFPI2, TGFB1I1, TGFBR2, TGFBR3, TGIF1, TGM2, TGOLN2, THBD, THBS1, THBS4, TIE1, TIMMDC1, TIMP1, TIMP2, TIMP3, TINAGL1, TIPE1, TJP1, TK1, TKT, TLE1, TLE5, TLN1, TM2D1, TM4SF1, TM4SF18, TM9SF3, TMA7, TMBIM1, TMBIM4, TMBIM6, TMC5, TMCO1, TMED4, TMEM100, TMEM106C, TMEM107, TMEM119, TMEM123, TMEM125, TMEM141, TMEM14C, TMEM160, TMEM176A, TMEM176B, TMEM181, TMEM190, TMEM203, TMEM205, TMEM218, TMEM230, TMEM231, TMEM232, TMEM243, TMEM258, TMEM45A, TMEM50A, TMEM59, TMEM67, TMEM70, TMEM87A, TMEM97, TMEM98, TMOD1, TMOD3, TMPO, TMPRSS2, TMSB10, TMSB15A, TMSB4X, TMT1A, TMUB1, TNFAIP1, TNFAIP2, TNFRSF10D, TNFRSF12A, TNFRSF19, TNFSF10, TNNC1, TNNT2, TNS1, TNXB, TOGARAM2, TOMM20, TOMM7, TOP1, TOP2A, TP53I13, TP53INP1, TPBG, TPGS2, TPH1, TPI1, TPM1, TPM2, TPM3, TPM4, TPPP3, TPR, TPST2, TPT1, TRA2B, TRAPPC1, TRAPPC2L, TRIM28, TRIOBP, TRIR, TRMT112, TROAP, TSC22D1, TSC22D3, TSEN34, TSHZ2, TSPAN1, TSPAN13, TSPAN14, TSPAN19, TSPAN4, TSPAN5, TSPAN6, TSPAN7, TSPAN8, TSPO, TSPYL1, TSPYL4, TSTD1, TTC14, TTC32, TTLL10, TTN, TUBA1A, TUBA1B, TUBA1C, TUBA4B, TUBB, TUBB2A, TUBB2B, TUBB4B, TUBB6, TUFM, TUSC3, TXN, TXNDC15, TXNDC17, TXNIP, TYMP, TYMS, UBA2, UBA52, UBAC1, UBB, UBC, UBE2A, UBE2C, UBE2D3, UBE2J1, UBE2L6, UBE2N, UBE2Q2, UBE2S, UBE2T, UBL5, UBL7, UBR3, UBXN10, UBXN11, UBXN4, UCHL1, UCP2, UFC1, UFD1, UGCG, UGP2, UHRF1, UNC93B1, UPK3B, UQCC2, UQCR10, UQCRC2, UQCRFS1, UQCRH, UQCRQ, UROD, USP1, UTRN, VAMP2, VAMP3, VAMP5, VAMP8, VAPA, VBP1, VCAM1, VCL, VDAC1, VDAC2, VDAC3, VEGFA, VEGFB, VEGFD, VGLL3, VIM, VKORC1, VMA22, VMO1, VMP1, VPS28, VPS29, VPS35L, VSIG2, VSIR, VSTM2L, VWA3A, VWA3B, VWF, WARS1, WASF2, WDR1, WDR13, WDR38, WDR54, WDR83OS, WFDC1, WFDC2, WFS1, WIF1, WIPI1, WNT2, XBP1, XRCC5, YBX1, YBX3, YDJC, YWHAE, YWHAH, YWHAZ, ZBBX, ZBTB16, ZBTB20, ZCCHC24, ZCRB1, ZDHHC1, ZDHHC12, ZFHX3, ZFP36, ZFP36L1, ZFP36L2, ZFYVE21, ZG16B, ZMYM2, ZMYND10, ZNF106, ZNF25, ZNF385B, ZNF451, ZNF618, ZNF688, ZNF706, ZWINT, ZYX
